Gene lists read by software from the paper's tables and supplementary files (Rummagene). Names were converted to human gene symbols, whatever the organism studied; row order is not kept.

Genes (15): BHLHE41, BNIP3, BPI, BTG1, CCT6A, CISD1, KRT14, NOS2, P4HA2, PGAM1, PGK1, SLC16A2, STC2, TF, TPD52
Column: Table_2.xlsx-Sheet1-Supplementary_table_2_Hazard_ratios_of_prognostic_HRGs_and_FRGs
Caption: prognostic HRGs and FRGs that were significantly associated with the prognosis of BC patients (**Supplementary Table 2**)  Click here for additional data file

Paper: PMC10043308
